Paper: PMC7895829
Source: Rummagene, which extracts columns of genes from supplementary tables. Genes are given as human symbols even where the study used another organism, and not in the table's order.

Column: 41467_2021_21421_MOESM4_ESM.xlsx-Folha1-Gene
Caption: analysis revealed 459 differentially expressed genes (DEGs) between the two types of xenografts (Fig. **1**)  Supplementary Data 1
Genes (415): CD8B2 TP53TG3D C8orf48 NPTX2 DIPK2A FILIP1 OXCT2 ISY1-RAB43 CREB3L3 ILDR1 CLDN11 SPDYC PNMA6A IGF2 SH3BP4 ZDHHC14 CLDN7 CLSTN2 AGR3 TIMP4 ZNF14 AMIGO2 GGT7 POGLUT3 HTR1D HS3ST5 CR2 TNC VEPH1 TENM3 GZMB NECTIN4 RUNDC3B TMPRSS4 MAOB GCNT2 FBLN1 ROR1 PROCA1 RBP4 ARID5B KLRC4-KLRK1 ASXL3 CPM CNN3 EYA4 MSRB3 GRIP1 STAT6 IL18R1 PHETA2 MAGEC2 F5 SMIM2 HRH1 XKR6 ANGPTL6 CNTNAP4 CLU MT1A MFNG KLRC3 CTXN2 TRAF3IP2 TNNT1 PCDH10 FLNC LYRM9 RASGRF2 DLC1 GPR183 MUCL1 BHLHE41 COL20A1 DAB2 NUDT11 CYP4F12 TBC1D4 OLFML3 FXYD6 KLRC2 NOXO1 ADAMTS15 VIM TTC29 C7orf33 PBX4 STRIT1 OLFM1 TUSC1 PEG10 MACROD2 ZC4H2 DCDC2 PHYHIP TRIM58 RAPGEF5 ICAM2 ITPR2 TRPM2 SMOC2 CACNA2D1 ELL3 IL1A SLC6A3 DACH1 PCDHGC3 TPTE LEF1 TREML2 TSPAN8 BMP2 UGT1A5 RAMP1 IFITM10 TRIP6 BNIP5 DHDH ABCA3 TMEM37 LCP1 FOXP1 AP1M2 FGB LPP QPRT MLKL HLX MME SMCO2 MT1G CMTM8 POU2AF2 REEP1 LRATD2 CD24 FZD1 RAB11FIP2 KLHL32 GALNT8 CAMK2N1 ZNF239 UCHL1 LYPD6B BCHE MEIOB IFITM3 SH3GL2 MKRN3 FGF20 MEOX2 WNT7A TRIB2 IRAK2 TRIM38 MVB12B KCNN4 LMBRD2 UGT1A3 APCDD1 PLAAT2 COL4A1 CHODL CMTM3 TSLP PLBD1 PPP1R1B PPP1R3C AKR1B1 TRIM9 SLCO3A1 EPHX2 SMPDL3B SDK1 CA12 SLC9A2 XYLT1 DNAJC15 WIPF1 CYTL1 NCKAP5 CLGN PLAAT1 MMP7 EDAR PIK3AP1 SMAD6 CALCB GALNT9 CHST10 SOX2 SERPINB5 IGSF23 FHIT CCND2 MAL2 PCP4 KLF7 OR51B5 VSTM2A ARL14EPL HIVEP3 CYP1A1 LRRC8C SLC38A4 GUCA2A GRB14 TACSTD2 NXF2 UBASH3A HAS3 LRATD1 RCAN2 RASSF4 MCTP1 SUSD4 KCTD14 COL5A3 TSPAN7 FAM178B TKTL1 ADGRB3 ADAMTS18 CARMIL2 TNFSF10 ISX LRRC31 SLC45A1 SLC38A3 TMEM151A MYH10 STMN4 GASK1B FAM133A SPRR2D AKAP12 TNFRSF6B LIPC GALNT5 MCOLN3 CD109 CEP15 CYP4F3 FOXD3 GABRB2 LIN7A DMBT1 RASSF9 NRN1 MAP1LC3A ZNF648 KIF26A U2AF1L4 CMBL ALDH8A1 CCDC68 LY75 MT1F RFWD3 CTTNBP2 KREMEN1 EVL ACTN2 GFPT2 XCL1 KLRC4 CTH LCE1E IL7 KLRK1 SULT2B1 TDRD15 MPP1 CDH13 NELL2 ST18 PRSS12 RIMKLB WDR76 GATA2 DUSP23 SOSTDC1 SLC25A21 IL12A CRIPTO ASB4 CAMKV SLC7A2 FKBP11 CCBE1 ZNF559-ZNF177 CDK2 ZNF287 ANXA1 DYSF GMPR PYCARD RHCE JCAD PRDM5 GALNT7 AFAP1L2 DCLK1 PRKCA EMX2 BCL2L15 COLGALT2 ZFP69 KRT5 ESRRG ZMYND11 PLCB4 AMT TRAM1L1 BEX4 C16orf86 AOX1 DDX19B ANKRD40CL SMAD4 KCNE3 EDN1 RARRES1 IL32 PHLDB2 ARHGAP28 TAFA5 TUBAL3 CHI3L1 SPEF2 MGMT FXYD4 GFRA3 PTGDS LCK ASNS HERC5 KIAA0319 SLC9A5 CAB39L DDX60 COL4A5 ENTPD8 KIRREL1 SALL3 KCTD12 CDH17 ZDHHC2 SETBP1 KRT40 PHOSPHO1 SYDE1 CNTLN SOX14 ESRRB PLA2G2A AIFM3 FNDC10 MSX2 PLIN2 F10 HLTF LDHB VSTM5 KIF7 SGCE PLAC8 RBBP8NL EFNA4 XKR7 TM4SF1 PARM1 GJB7 PROM1 PRTFDC1 SUGCT IGFL2 IGSF9B EGFL8 MYEF2 GJB3 CARD9 EFNA3 C1orf21 SACK1B IRX2 KCNMA1 SDR16C5 MAP3K5 CEACAM21 FGD3 IL18 PDE4B ACHE TBC1D9 MLF1 DPP4 ATAD3C SRGAP1 SP8 DSG3 TPM2 SYNE4 TMPRSS3 RTL8B WASHC2A CAVIN2 TOX KLHL29 ZNF486 HBE1 ENOX1 CD8A P2RX6 ADAMTS19
